Paper: PMC12064598
Source: Rummagene, which extracts columns of genes from supplementary tables. Genes are given as human symbols even where the study used another organism, and not in the table's order.

Column: 11064_2025_Article_4411.nxml-Table_2-Name
Genes (15): TNF, ADRA2A, PRKCB, IL6, PRKCA, DRD2, SLC6A2, STAT3, ADRA2B, SLC6A3, SLC6A4, OPRM1, PRKCD, PTGS2, ADRA2C

Column: 11064_2025_Article_4411.nxml-Table_2-Name_1
Genes (15): ADRA1D, DRD1, PRKCE, PRKCG, HTR1B, CYP2D6, PRKCQ, ABCB1, HTR2A, HSP90AA1, HTR2C, ADRB2, PRKCH, ADRA1A, TP53

Column: 11064_2025_Article_4411.nxml-Table_2-Name_2
Genes (15): ADRA1B, KCNH2, ADORA1, AKR1B1, BCHE, AR, TRPV1, SERPINE1, HTR2B, TYR, SELP, ALOX5, VCP, ACHE, TACR1

Column: 11064_2025_Article_4411.nxml-Table_2-Name_3
Genes (13): TDP1, CHRM3, RYR1, CA2, SSTR4, EPHX2, CA1, HTR6, CHRNA7, ABCB11, ATP1A1, CD14, COL18A1

Column: 11064_2025_Article_4411.nxml-Table_3-Protein
Genes (17): ADRA2A, PRKCD, ADRA2C, PRKCE, OPRM1, STAT3, TRPV1, DRD2, SLC6A3, SLC6A4, ADRA2B, PRKCA, IL6, SLC6A2, PTGS2, PRKCB, TNF
